Paper: PMC6358935
Gene lists read by software from the paper's tables and supplementary files (Rummagene). Names were converted to human gene symbols, whatever the organism studied; row order is not kept.

Column: ijms-20-00302.nxml--Predicted_Kinase
Caption: based on the database and literatures (Table S2). The detailed information is shown in **Table 1**  The top 10 potential kinases of IRS1 predicted by KSIMCCDK1MAPK1PRKCAABL1CSNK2A1MAPK8PRKCEGSK3BPRKG1RPS6KA3
Genes (10): ABL1 CDK1 CSNK2A1 GSK3B MAPK1 MAPK8 PRKCA PRKCE PRKG1 RPS6KA3
